Paper: PMC11872725
Source: Rummagene, which extracts columns of genes from supplementary tables. Genes are given as human symbols even where the study used another organism, and not in the table's order.

Column: Table1.xls-Sheet1-Gene
Genes (10): SERPINE2 SMAD7 COL20A1 COL27A1 INHBA WNT11 MMP3 COL6A3 WNT5B COL7A1
